Gene lists read by software from the paper's tables and supplementary files (Rummagene). Names were converted to human gene symbols, whatever the organism studied; row order is not kept.

Genes (8): DNAH5, ADAMTS17, PSMG4, SCAI, IGF1R, SLC22A23, NTRK3, FABP6
Column: 12864_2025_11503_MOESM4_ESM.xlsx-EW-Gene_symbol

Genes (7): MAD1L1, UNC5A, NOTCH1, WDR7, SNCB, DNAJC24, XKR6
Column: 12864_2025_11503_MOESM4_ESM.xlsx-YW-Gene_symbol

Genes (8): NOL6, GTF2E1, SETBP1, RICTOR, SMAD2, ST8SIA5, UNC13B, FAM219A
Column: 12864_2025_11503_MOESM4_ESM.xlsx-SAD-Gene_symbol

Genes (7): ADAMTS8, POLR2B, NOL6, ZBTB44, UBAP1, CLPX, EPHA5
Column: 12864_2025_11503_MOESM4_ESM.xlsx-EST-Gene_symbol

Genes (9): DNAH5, SNCB, UNC13B, DNAJC24, IGF1R, ST8SIA5, SMAD2, EPHA5, NOTCH1
Column: 12864_2025_11503_MOESM5_ESM.xlsx-MF-geneID

Genes (6): MAD1L1, UNC13B, RICTOR, UNC5A, DNAH5, UBAP1
Column: 12864_2025_11503_MOESM5_ESM.xlsx-CC-geneID

Paper: PMC12039100
